Paper: PMC11135241
Gene lists read by software from the paper's tables and supplementary files (Rummagene). Names were converted to human gene symbols, whatever the organism studied; row order is not kept.

Column: bioinform_v4i1e42421_app1.docx-0-Gene_Symbol
Genes (214): COX15, NEFH, NUP188, KDM2B, CYFIP2, PREP, BCL2L11, SERPINB9, NKD2, FASTKD4, TMEM229B, POLR3B, GARIN3, SNAPC4, SF3B3, SETD2, RAB43, MYBBP1A, ICAM5, RPUSD2, PFAS, EVL, CST7, CLUH, PRRC2C, BSPRY, CABIN1, LY6S, SEC16A, SP6, AEN, MTRR, TSPAN4, ARHGAP10, FEM1A, SDC1, PTK7, FERMT3, OAS3, MAPRE2, IARS1, CHST15, KBTBD11, GYPC, DAPK1, F2RL2, NOL9, CDK6, SIK3, NOTCH1, JAK2, DOCK5, HMGA1, UTP20, FRMD6, CSF2, POP1, TRIM44, TCOF1, TIAM1, PDCD11, KCNQ5, CD6, ATM, CD53, IL13, POU2AF1, CDK12, PLXNC1, SESN2, SRGN, USO1, P2RY1, AGO2, SLC39A14, ZMAT3, FOSL1, BTLA, SHTN1, PPIP5K2, POLR1B, PRPF8, CBLB, CELSR1, CALCRL, RERE, RNF213, SLC38A1, KSR1, LCP2, DNA2, KCNA3, MLLT3, FILIP1L, LARS2, UBR4, GUSB, APOBEC1, MDN1, URB2, PTPN7, MTR, EHD4, CHD2, WDR26, VPS13A, ZC3H4, CASP1, UGT3A2, DUSP6, XPO4, IQGAP2, TNFSF8, NUP205, NFIX, NME6, STAP1, GRAMD1B, IL12RB1, GPR183, RREB1, TNRC18, CASP6, BTAF1, ZC3H7B, IL4R, EEA1, SLAMF7, PLXNB2, UPF1, SMYD5, SLC35F2, ATXN1, ST3GAL5, DHX37, PPRC1, B3GNT2, SNX9, SRRT, VAMP5, SLAMF1, ARID5B, RASAL1, TANC2, URB1, PTPN5, FOCAD, EP300, MYO9B, GRAP, USP36, ITK, CD5, RRP12, RAB19, SATB1, GART, GPM6B, EHD2, HEATR1, IKZF3, SIPA1L1, DENND2D, SHMT1, PPP1R10, WNT10A, IRAG2, ANKRD13B, TCF20, POGLUT3, AFP, MAPK12, GLIPR2, TIGIT, BATF, DAB2IP, ATF6, POLR1A, ETV6, TEX15, PPARG, CASP4, CCDC15, LIG3, EPAS1, DROSHA, CNNM1, BCL7A, SERPINF1, MTHFD1, MYO18A, BMP7, ABCB9, KAT6A, NCOR2, SNX19, ARMCX6, TATDN2, UPRT, GBP2, PLXNA1, PLXND1, GSR, SCAF1, NCOA7, PITPNM2, SIK1, HSPA1A, GATA3, MYCBP2, TNFRSF8, SMO, IL4, VAV3

Column: bioinform_v4i1e42421_app1.docx-1-Gene_Symbol
Genes (224): SYP, FES, TMEM151B, MN1, SUSD3, CAMK2N1, FOXP2, DST, NEBL, S1PR1, SMPDL3A, OSTF1, PHACTR1, LTA, SLC22A2, SESTD1, TNFSF10, PGPEP1L, SLITRK2, AQP3, PDE4A, MGAT5, CCR7, NT5E, TBC1D4, CREBRF, IL9, JUN, WDR86, PLA2G4F, TRIM43, CD96, GOLM1, GPR25, CRIP1, SCN1A, NTF4, FSD2, MXD4, GABRR2, COL4A3, KLRD1, PLXNA4, LTB, QRFP, RRAS, ATP1A2, GPR160, PIGR, DSP, GSAP, BEND5, FCHSD2, ZFHX3, FOXP3, TTC39C, ITGAE, RAMP1, DMGDH, CX3CR1, CDH1, LCN10, FBXO32, STAB1, MTURN, AKAP14, TMEM25, CD72, RABAC1, CTLA4, KRT83, KCNIP2, CIB2, CD7, RAB34, MYOF, B4GALT4, FBLN2, MGST3, EPB41L5, TLE2, KLHL2, CAPG, KCNF1, AHR, TMEFF1, CIMAP1B, ACTR3B, SLC1A2, CD38, NEURL3, SFRP2, RUNX1T1, CELF4, UNC93A, NPPC, LRRC46, ANXA4, AUTS2, POU6F2, PHLDB2, GATM, TRIM36, SERTM1, CADM1, SP8, ARHGAP24, ADH1A, ENDOD1, GPR65, SPHK1, ADAM19, PRNP, SERPINC1, CCL1, PHLDA1, GPRC5A, CYP39A1, SGK1, AIM2, ACSBG1, CALN1, NTN5, PLCB1, EMP1, ZC2HC1A, PTPN22, LDLRAD4, ACVR1C, FAM20A, ERG, TNNI1, HIC1, PARVB, MYT1, TMEM65, NAV1, NMRK1, FHAD1, ANKRD55, IL33R, FCRL1, LINGO4, SYT11, LY6D, TNFRSF25, IFT25, MPZL2, CC2D2A, PLPPR4, S100G, PLA1A, BAMBI, NIPAL1, FGGY, ATP1B1, IRF8, LHX6, SMAD6, GSTA4, FGL2, CD83, CD101, CCR6, SHANK1, GALM, FRAT2, IGFLR1, TAX1BP3, MAF, CTSW, MPZL1, ENO3, IL12A, IFIT3, BEND6, COX17, TMEM121B, SHE, RGS1, FNBP1L, CBR3, AVPR1A, GALNT9, TLR1, DKK3, OXT, PDGFRL, SYT13, RBM11, CACNA1D, PROCR, CRMP1, RORA, CD5L, TENT5A, ALOX5AP, IGSF11, DAPK2, CACNB2, ME2, HRC, RPS27, MYO3B, NCMAP, SARDH, SQOR, ASB10, PIK3R6, LGALS3, FRMPD1, KCTD14, MAGED1, THBS1, CCL20, COX7A1, ATRAID, CACNA1G, SMOX, F2RL1, ADAMTS6, MAGED2, DUSP14, PRR5L

Column: bioinform_v4i1e42421_app1.docx-2-Gene_Symbol
Genes (16): CX3CR1, CCR6, CD7, CTLA4, CD72, CD96, CD6, CD101, CD83, IL4R, IL12RB1, CD53, IL33R, CD5, CD38, CCR7

Column: bioinform_v4i1e42421_app1.docx-3-Gene_Symbol
Genes (6): IL13, IL4, IL9, CCL1, IL12A, CCL20

Column: bioinform_v4i1e42421_app1.docx-4-Gene_Symbol
Genes (18): FOXP3, JAK2, FOXP2, IRF8, EP300, JUN, SMAD6, PPARG, NOTCH1, GATA3, BMP7, SATB1, ATF6, BTAF1, AHR, BATF, MAF, RORA
